Gene lists read by software from the paper's tables and supplementary files (Rummagene). Names were converted to human gene symbols, whatever the organism studied; row order is not kept.

Genes (417): SETDB1 LCE3D UBR2 FRS3 IL26 PRMT8 CCND1 CD160 ENSA S100A12 ANXA11 CCND2 RIIAD1 CCDC77 PPP1R15B GUCA1A ZC3H11A BCL7C FGF4 AHRR ZNF687 CCT2 LCE1F SEMA6C TAF8 ACP6 GTPBP4 SEC61G LCE1C TMEM165 SRMS PARP11 KCNMB3 LAX1 MYNN ITGA10 IQSEC3 MRPL9 ABHD16B ZDHHC11 SLC12A7 POGZ NBPF11 PIAS3 TPPP LCE3A LRRC14B TPD52L2 BYSL LCE1D DNAJC5 KLF5 FGF3 PPFIA1 SNX27 MRPS21 TEAD4 FMO5 FGF6 MYEOV TCHHL1 ANP32E SLC6A12 DNAI7 LRRN2 PGLYRP4 PDCL2 LEUTX CLOCK BCAT1 FBXL14 STMN3 NKX2-1 PTP4A1 ANKRD35 GPHRB MECOM MCL1 MCCC1 FRS2 TCAP LRRC31 IRS2 RAP1B YEATS4 MTMR11 PTK6 ADIPOR2 RPS24 GJA8 IDI1 VSTM2B ANK1 IVL PGAP3 PGPEP1L MCTS2 KCNMA1 RPTN CRACR2A MDM2 RORC MRPS10 NRIP2 CA14 ZMAT3 PHACTR1 PRPF3 LCE2B NSD3 H2AC20 BICRAL ALB SLC2A4RG CTF1 COX18 CGN SPRR2E ERC1 NT5C1A PDCD6 LCE3C TUFT1 GRB7 BOLA1 RPRD2 POP4 PSMD4 SLC35E3 ANKRD34A IRX4 SPRR2G LYZ IKBKB BRD9 VOPP1 MRPL47 KCTD1 LINGO4 CCND3 FAM133B DCUN1D1 PABPC4 CDK6 MAD2L1BP ATP2B4 WNT5B PLEKHO1 NOTCH2 APH1A VPS45 RNF115 SOX18 ANKRD17 SOX13 KDR HPCAL4 SPRR4 LAMP3 NPBWR2 NBPF14 PIK3C2B PHC3 GPR160 OPRL1 MYT1 FOXM1 ACTL6A TXNIP CTSS LIX1L NEDD9 HM13 ZNF512B CDC42SE1 MYC S100A9 RAB3IP SPRR2F SLC6A3 S100A10 MACF1 CCNE1 LRRC34 MLLT11 SLC6A19 NMU OAZ3 SPRR3 LCE4A LMNTD1 ZNF217 ANO1 SPRR2B IFNG CPSF6 PRPF6 COL4A1 SF3B4 PLEKHF1 GOLPH3L LRRIQ4 EYS SOX2 PLGRKT DEFB124 TRERF1 GTPBP2 IL22 FBXL19 PRKAB2 ADAMTSL4 TDRKH SEC22B REM1 TCHH ZMIZ1 RHNO1 CRCT1 LGSN LCE3E POLR3A PIP5K1A ATP11B SYNM NKD2 TSPAN9 TIPE2 MRPL36 KCNMB2 BCL9 LTO1 PGLYRP3 SPRR1A IDI2 FLG URI1 MRPS18A ITFG2 HELZ2 H3C14 RSPH9 FGF23 COX4I2 PRUNE1 PDGFRA PDZK1 MED20 POU5F1B CERS2 BRD4 PSMB4 SMCP LCE5A PRXL2A BMP8A PPIF LCE2D WNK1 TERT GJA5 CTSK STARD3 IRX2 H2BC21 ACTRT3 THEM4 TPX2 CACNA1C USP49 S100A8 LCE1A CCDC127 VPS72 ERBB2 CHD1L PIK3CA MIEN1 CD274 PI4KB PRPH2 S100A11 RTEL1 LPCAT1 GUCA1B OTUD7B NUP107 LCE2C SAXO6 PRICKLE4 LCE1B THEM5 ZNF639 FGFR3 SPRR1B SPRR2A IRAG2 GABPB2 PEX11B LRTM2 TRIP13 LCE2A NDUFS6 SEC62 SAMD7 LCE3B SLC6A18 SRD5A3 CRNN ANXA9 HJV SFTPD FCGR1A KDM5A MINDY1 TASOR2 TNFRSF6B GDI2 LCE1E POLR3GL FGF19 ETNK2 PPP1R1B TCEA2 B4GALNT3 LANCL2 LARP4B TBCC LRRC10 TMOD4 BCL2L1 PDCD1LG2 CLPTM1L MFN1 ADARB2 ARFRP1 IKZF3 LETM1 H4C14 DCP1B FADD EPHX3 CACNA2D4 DDAH1 KISS1 SAMD10 SLC6A13 TAF4B NINJ2 IGF1R NBPF15 PRKCI CEP72 EGFR ARNT LELP1 RAD52 PDE4DIP ID1 RGS19 RFX5 HEYL TARS2 ZGPAT H2AC18 H2AC21 MYO16 KIT PPIAL4A SDHA POLR3C GMEB2 BEST3 SV2A TACC3 ZBTB46 ECM1 KRAS MDM4 TULP3 NUDT17 TUBD1 PLEKHA6 C20orf204 EXOC3 PEX5L TBC1D7 ASB13 SKIL REN UCKL1 SELENBP1 SLC9A3 NDUFB5 RAD51AP1 RBM8A GNB4 PNMT PCMTD2 FKBP4 SCNM1 DLG5 SPRR2D CPM BNIPL H3C15 USP13 ADAMTS3 LIME1 PHF3 LETM2 ETFRF1 PLEKHG4B CELF3 WDR37 HORMAD1 SNRPE
Column: pone.0098293.s005.xlsx-Sheet_1-Supplementary_Table_1_Identification_of_gene_amplification_in_TCGA_datasets_using_GISTIC2_algorithm_cBio_portal
Caption: identified (Figure 1). A total of 461 genes were identified as potentially amplified genes (**Table S1**)  Identification of gene amplification in TCGA datasets using GISTIC2 algorithm (cBio portal). (XLSX)  Click here for additional data file

Paper: PMC4038530
